Paper: PMC10598022 (part 1 of 2)
Source: Rummagene, which extracts columns of genes from supplementary tables. Genes are given as human symbols even where the study used another organism, and not in the table's order.

Column: 42003_2023_5359_MOESM5_ESM.xlsx-Annotation-original_id
Caption: positive selection for each gene and branch on the kingfisher phylogeny (see Supplementary Data **2**)  Supplementary Data 2
Genes (1212): AADAC AARS1 AASDH AATF ABCA9 ABCB1 ABCC10 ABCG2 ABCG8 ABHD8 ABI3 ACACB ACAP3 ACOX2 ACOX3 ACP6 ACSS3 ADAM15 ADAM22 ADAM28 ADAMTS7 ADAMTS9 ADAR ADCY7 ADGRF5 ADGRG2 ADIPOQ ADORA3 ADPRHL1 AGPAT3 AGRN AGT AHNAK2 AIFM2 AKAP1 AKAP11 ALB ALDH3A2 ALG11 ALKBH1 ALKBH2 ALPK1 ALPK2 ALPK3 AMDHD1 AMOTL1 ANAPC4 ANGEL1 ANGPT4 ANK3 ANKFN1 ANKRD12 ANKRD6 ANO2 ANPEP ANTXR2 ANXA5 AP3B1 AP3B2 AP4E1 APBB1IP APC2 APOA2 ARAP1 ARAP2 ARAP3 AREG ARHGAP20 ARHGEF38 ARHGEF5 ARL13A ARL6IP4 ARMC2 ARMC3 ARRDC2 ARSG ARSL ARVCF ASAH1 ASB12 ASH1L ASTL ASZ1 ATAD1 ATAD5 ATF6 ATG4C ATP10B ATP10D ATP2A3 ATP7B ATRIP AVPR1A AVPR1B AZI2 B3GNT3 B4GALT4 BAZ1A BBS10 BCAT1 BCL2L14 BCL2L15 BEND2 BEST3 BLTP3A BMP15 BPI BPIFB3 BRCA1 BRDT BRICD5 BRIP1 BRPF3 BSND BTBD7 BTBD8 BTD BUB1 BUD23 C10orf71 C1GALT1C1 C1QC C1orf116 C4B C5 C6orf58 CABIN1 CACNA1B CACNA1I CACNA1S CACNB3 CAMKK1 CAND2 CAPN13 CAPN15 CAPN2 CAPNS1 CASP8 CASP8AP2 CASP9 CBARP CBLN4 CBR1 CC2D2A CCDC13 CCDC14 CCDC167 CCDC191 CCDC40 CCDC66 CCDC73 CCDC77 CCDC78 CCDC80 CCDC92B CCKAR CCL21 CCND2 CCNF CCNG1 CCP110 CCSER2 CD164L2 CD180 CD2 CD200 CD320 CD34 CD38 CD40LG CD63 CD7 CD79B CD93 CDC42EP3 CDCA2 CDCA3 CDCA7 CDCP1 CDH1 CDH22 CDHR1 CDHR2 CDHR4 CDHR5 CDK12 CDK13 CDK5RAP2 CDKN1A CDKN2AIP CECR2 CENPE CENPF CENPI CEP170B CEP295 CEP350 CEP57 CEP83 CEP85L CEP95 CFAP161 CFAP251 CFAP44 CFAP53 CFAP57 CFAP61 CFAP70 CFAP99 CGAS CGN CHAF1A CHD6 CHGA CHRNA9 CIB1 CILK1 CILP2 CIMIP2C CISD3 CIZ1 CKAP2L CLDN9 CLIP1 CLIP4 CLK1 CLN5 CLSTN3 CLTA CLUH CMTR2 CMYA5 CNN1 CNTD1 COL14A1 COL15A1 COL27A1 COL3A1 COL4A3 COL4A4 COL7A1 COMMD6 COQ6 CP CPA6 CPAP CPEB4 CPS1 CPT1B CRACDL CRB1 CREB3 CREM CRLF3 CRNN CSF2RA CSF2RB CSNK1G3 CSPG4 CSTA CSTB CTC1 CTDSPL2 CTRC CTSG CUL9 CUX2 CWF19L2 CXCR5 CYB5A CYP7A1 CYP8B1 CYTIP DAO DBN1 DCHS2 DCLK3 DCST1 DCT DDIAS DDRGK1 DDX11 DDX28 DDX31 DDX3X DDX42 DECR1 DENND2D DEPDC1 DGAT2 DGKZ DHCR24 DHRS3 DHRS7C DIDO1 DIPK1B DIS3L DKC1 DLGAP2 DLGAP4 DLK1 DMAC2L DMBT1 DNAH5 DNAH8 DNAI2 DNAI3 DNAJC14 DNAJC22 DNAJC6 DNASE1L2 DNMBP DNMT3B DOCK10 DOCK3 DOK1 DOP1B DOT1L DPY19L1 DPY19L3 DRC3 DSG4 DSP DTX3L DUOX2 DUOXA1 DUSP8 DYNC1H1 DYRK3 DZIP1 E2F6 E2F7 EBNA1BP2 ECI1 ECI2 EEA1 EEF1D EFCC1 EFNB1 EIF2AK2 EIF3A EIF4ENIF1 EIF4G1 ELAPOR1 ELP1 EMC1 EMG1 EMID1 EMP2 ENO4 ENPP6 ENPP7 ENTPD4 ENTPD6 EPB41L1 EPB41L3 EPC1 EPC2 EPRS1 EPS8 ERCC4 ERCC5 ERCC6L ERCC6L2 ESF1 ESPN EXO1 EXOC3L4 EXOSC10 EXT2 F10 FAAH FADD FAM124B FAM135A FAM161A FAM169A FAM178B FAM20C FAM91A1 FAN1 FANCG FANCI FANCM FAR1 FASN FBF1 FBXO22 FBXO33 FBXO34 FBXO40 FBXO43 FBXO46 FEV FFAR4 FGA FGB FGF16 FHAD1 FHDC1 FIBIN FKRP FKTN FMO4 FMOD FNDC7 FNIP2 FOCAD FOLH1 FOXM1 FOXRED1 FPGT FRMD7 FRRS1 FRS2 FRS3 FSD1L FSD2 FTCD FUT6 FUT7 FYB2 FZD2 GAA GABRA4 GAL3ST4 GALE GALNT15 GALNT5 GALR3 GAS2L2 GAS2L3 GATAD2B GATC GBA1 GCAT GCH1 GCNT2 GFM2 GFRA3 GFUS GIPC3 GJB5 GKN2 GLB1L GLDC GLDN GLE1 GLYCTK GMEB2 GMNN GNRH1 GOLT1A GON4L GORAB GP1BA GPA33 GPC5 GPN3 GPR141 GPR148 GPR156 GPR157 GPR174 GPR25 GPR82 GPRC5A GPX7 GREB1L GRIN2C GSDMA GTF3C1 GTPBP1 HAGHL HASPIN HAUS6 HAUS8 HAVCR1 HDAC7 HDAC8 HDAC9 HEATR1 HEATR3 HELLS HELZ HEPH HERC1 HESX1 HEXB HGSNAT HHLA2 HIVEP3 HK3 HMCES HMGXB3 HMOX1 HOGA1 HPF1 HPS5 HRH1 HRH2 HRH4 HROB HSD11B1 HTATSF1 HYDIN HYI HYLS1 ICE2 IDE IDO2 IER5 IFI35 IFIT5 IFT74 IFT81 IFT88 IGF2R IGFN1 IGSF10 IGSF6 IL10 IL16 IL1R1 IL1RAP IL21 IL22RA1 IL2RA IL4R INKA2 INPP1 INSC INSYN2A INTU IP6K1 IQGAP3 IRAK1BP1 ISM2 ISY1 ITGA7 ITGB4 ITPRID2 IVD JADE1 KANSL1 KATNIP KBTBD4 KCNRG KDM5B KIAA0408 KIAA1217 KIAA1328 KIAA1549 KIAA1614 KIAA1755 KIF13B KIF14 KIF18A KIF25 KIF6 KIZ KLHDC4 KLHDC7A KLHL26 KLHL4 KNOP1 KRT23 KRT80 KTN1 L3MBTL4 LACTB LACTBL1 LAMA4 LAMB3 LAMP3 LARP1B LARP6 LCOR LEO1 LHFPL5 LIG4 LIME1 LINGO3 LMTK1 LMTK2 LMX1B LORICRIN LPL LRIF1 LRIT3 LRP2BP LRPPRC LRRC10B LRRC14 LRRC15 LRRC25 LRRC41 LRRC7 LRRK2 LRRTM4 LRSAM1 LRWD1 LSG1 LUZP1 LYPD6B M1AP MACIR MANBA MAP10 MAP1A MAP1B MAP2K6 MAP3K15 MAP3K19 MAP4 MAP7D3 MAPT MAST2 MASTL MATK MAX MCAM MCIDAS MCM9 MCMDC2 MDGA1 MDN1 MECR MED12 MED20 MED26 MEGF6 MEGF9 MEIOB MEIOC MELK MELTF MET METTL8 MEX3D MFSD12 MGA MGAT4C MGST1 MIA3 MICALL1 MICALL2 MIEN1 MIER2 MIOX MIS18A MIS18BP1 MISP MKI67 MLH3 MMAA MMS22L MMUT MOCS1 MRNIP MRPL54 MRPL55 MRPS2 MRPS30 MRPS6 MRTFB MSGN1 MSH6 MSMB MTG2 MTMR4 MUC1 MUTYH MVD MVK MX1 MXRA7 MYBL1 MYCBPAP MYCT1 MYD88 MYH6 MYLK2 MYO15A MYO18B MYO1F MYO6 MYO9A MYOM1 MYOM3 MYPN MYRIP N4BP2 NADSYN1 NAGPA NANP NCAN NCAPD2 NCDN NCEH1 NCF4 NCKAP5L NDUFAF5 NECTIN1 NEK11 NEU4 NFASC NFKB1 NFKB2 NGEF NHSL2 NIN NNMT NOBOX NOL11 NOMO2 NOP14 NPAS4 NPAT NPHP4 NPM2 NPR1 NR1D2 NRDC NRDE2 NRSN1 NUDCD1 NUDT16L1 NUDT18 NUFIP1 NUMA1 NUP133 NUP214 NUP88 NUSAP1 NXPH4 ODR4 OGFR OIT3 OLAH OMD OR2D3 ORC4 ORC6 OSBPL11 OSBPL5 OSTM1 OTOG OTOP3 OTUD4 OTULIN OXR1 PADI2 PADI3 PALB2 PAPLN PARL PARP14 PARS2 PBXIP1 PCARE PCCB PCDH20 PCMT1 PCSK6 PDCD1 PDCD7 PDE4B PDE4DIP PDGFRB PDHX PDLIM5 PDZD2 PER3 PEX1 PEX16 PEX5 PEX7 PGGHG PGPEP1 PGS1 PHACTR4 PHF11 PHOSPHO1 PHRF1 PHYH PIBF1 PIGR PIGX PIH1D2 PIK3C2A PIK3C2B PIK3CD PINK1 PITPNA PIWIL1 PKD2 PLA1A PLA2G15 PLA2G1B PLA2G3 PLA2G4E PLAA PLAT PLCXD3 PLEKHG5 PLIN3 PLK1 PLK4 PLPP6 PLPPR1 PLTP PLXNB2 PLXNC1 PMEL PML PNLIPRP3 PNPLA2 POGLUT2 POLDIP3 POLG2 POLH POLQ POLRMT POP1 POU2AF3 POU2F3 POU6F1 PPCDC PPEF2 PPFIA1 PPFIA4 PPID PPIL4 PPIL6 PPOX PPP1R9B PPP2R2B PPRC1 PRCP PRDM11 PRDM2 PREB PREPL PREX2 PRKDC PRMT8 PROCR PRR14L PRR33 PRRT1B PSKH1 PSMD5 PTBP3 PTCD1 PTGER2 PTP4A2 PTPN13 PTPN9 PTPRC PTPRN PTRH2 PTTG1IP PYGB QPCTL R3HCC1 R3HCC1L RABGEF1 RACGAP1 RAD21L1 RAD51AP2 RADX RALGAPA2 RAPH1 RARA RASSF10 RASSF9 RBBP6 RBFA RECQL4 RECQL5 RERE RETREG2 REXO4 RFC1 RFX5 RHBDD1 RHOD RHOF RIC1 RIF1 RIOX1 RIPOR1 RMI1 RMP64 RNF14 RNF212 RNF216 RNF25 RP1L1 RPAP1 RPGR RPLP2 RPRML RPS6KA3 RPS6KL1 RRN3 RTEL1 RTN4 RUBCN RUFY1 RUSC1 RUSC2 RWDD2A RXFP1 S1PR2 SACK1C SAMD9L SARS1 SAXO1 SCARB1 SCARB2 SCARF1 SCNN1B SCRN2 SCUBE2 SCYL3 SDE2 SDR16C5 SEC16A SEC24A SEC24B SEC24C SEC24D SEC31A SELE SELPLG SENP7 SERINC4 SETD4 SETDB2 SETX SFI1 SFMBT1 SFT2D1 SGMS1 SH3BP1 SH3D19 SH3RF2 SH3TC1 SHISA8 SHLD2 SHOC1 SHROOM1 SHROOM2 SHROOM3 SIDT2 SIGIRR SIMC1 SKA3 SKIC3 SLA2 SLAMF7 SLC12A1 SLC15A1 SLC16A14 SLC17A8 SLC19A1 SLC1A4 SLC23A3 SLC25A24 SLC25A39 SLC26A4 SLC27A2 SLC2A10 SLC2A6 SLC2A9 SLC30A8 SLC33A1 SLC34A1 SLC35B4 SLC35G2 SLC38A6 SLC39A11 SLC39A12 SLC39A13 SLC3A1 SLC46A2 SLC49A3 SLC4A1 SLC5A1 SLC66A3 SLC71A2 SLC9A4 SLF1 SLX4 SMARCAD1 SMC1B SMC4 SMIM20 SMIM24 SMPD1 SMTN SMTNL1 SMYD4 SMYD5 SNAPC4 SNCAIP SOAT1 SORL1 SOWAHB SOX13 SOX30 SP1 SP9 SPACA9 SPART SPATA16 SPECC1 SPG11 SPHKAP SPICE1 SPINK5 SPNS3 SPRTN SSH1 ST18 ST3GAL3 ST6GAL1 ST6GALNAC1 ST6GALNAC4 STAB1 STARD9 STAT2 STIL STK11 STON1 STRA8 STXBP4 STYXL1 STYXL2 SUN1 SWAP70 SYDE2 SYNE1 SYNJ1 SYNPO2 SYSRN SYTL2 TAF1A TAF4B TAF9 TALDO1 TANGO6 TAP2 TAS2R40 TASOR TBC1D7 TBCK TC2N TCAP TCEANC2 TCERG1L TCN2 TCOF1 TEDC2 TEKT2 TEKT5 TENM4 TERT TESPA1 TET1 TET3 TFB2M THAP4 THAP9 THOC1 THUMPD2 TICAM1 TICRR TIMD4 TIPARP TJP2 TLR4 TLR7 TMBIM1 TMC1 TMCO4 TMCO6 TMED7 TMEM183A TMEM184A TMEM186 TMEM215 TMEM259 TMEM35B TMEM43 TMEM51 TMIGD1 TMOD4 TMTC1 TMUB2 TNC TNFRSF1B TNFRSF21 TNFRSF25 TNFRSF8 TNFRSF9 TNIP1 TNS1 TNS3 TNS4 TOMM40L TOP3A TOPBP1 TOR3A TPRN TRAF3IP3 TRAK1 TRANK1 TRAPPC8 TRB TRIM29 TRIM35 TRIP11 TRMT10B TRPM5 TRPM6 TRPM7 TSHR TSPAN1 TSPAN15 TSPAN32 TSSC4 TSTD2 TSTD3P TTC3 TTC34 TTF1 TTF2 TTI1 TTLL11 TTPA TUBGCP6 TXK TXNDC16 UACA UBE3B UBTF UEVLD UIMC1 UMPS UNC13C UNC93A UPK3BL1 UPP1 USP16 USP18 USP21 USP49 USP54 USP9X UTP3 UVSSA VAMP8 VASH1 VASN VPS13D VPS51 VRK2 VSIG4 VSIG8 VWF WASF2 WDCP WDFY4 WDR12 WDR45B WEE1 WNK1 WSB1 WWP2 XG XPNPEP3 YJU2 ZBTB39 ZBTB46 ZBTB48 ZC2HC1C ZC3H6 ZCCHC14 ZCCHC4 ZCCHC8 ZDHHC23 ZFYVE19 ZGRF1 ZMAT1 ZNF148 ZNF281 ZNF438 ZNF451 ZNF462 ZNF469 ZNF507 ZNF592 ZNF609 ZNF618 ZNF628 ZNF750 ZNF777 ZNF831 ZYX

Column: 42003_2023_5359_MOESM5_ESM.xlsx-Annotation-Gene_Symbol
Caption: positive selection for each gene and branch on the kingfisher phylogeny (see Supplementary Data **2**)  Supplementary Data 2
Genes (1234): AADAC AARS1 AASDH AATF ABCA9 ABCB1 ABCC10 ABCG2 ABCG8 ABHD8 ABI3 ACACB ACAP3 ACOX2 ACOX3 ACP6 ACSS3 ADAM15 ADAM22 ADAM28 ADAMTS7 ADAMTS9 ADAR ADCY7 ADGRF5 ADGRG2 ADIPOQ ADORA3 ADPRHL1 AGPAT3 AGRN AGT AHNAK2 AIFM2 AKAP1 AKAP11 ALB ALDH3A2 ALG11 ALKBH1 ALKBH2 ALPK1 ALPK2 ALPK3 AMDHD1 AMOTL1 ANAPC4 ANGEL1 ANGPT4 ANK3 ANKFN1 ANKRD12 ANKRD6 ANO2 ANPEP ANTXR2 ANXA5 AP3B1 AP3B2 AP4E1 APBB1IP APC2 APOA2 ARAP1 ARAP2 ARAP3 AREG ARHGAP20 ARHGEF38 ARHGEF5 ARL13A ARL6IP4 ARMC2 ARMC3 ARRDC2 ARSG ARSL ARVCF ASAH1 ASB12 ASH1L ASIC4 ASTL ASZ1 ATAD1 ATAD5 ATF6 ATG4C ATP10B ATP10D ATP2A3 ATP7B ATRIP AVPR1A AVPR1B AZI2 B3GNT3 B4GALT4 BAZ1A BBS10 BCAT1 BCL2L14 BCL2L15 BEND2 BEST3 BLTP3A BMP15 BPI BPIFB3 BRCA1 BRDT BRICD5 BRIP1 BRPF3 BSND BTBD7 BTBD8 BTD BUB1 BUD23 C10orf71 C10orf90 C11orf24 C1GALT1C1 C1QC C1orf116 C1orf167 C4B C5 C6orf132 C6orf58 CABIN1 CACNA1B CACNA1I CACNA1S CACNB3 CAMKK1 CAND2 CAPN13 CAPN15 CAPN2 CAPNS1 CASP8 CASP8AP2 CASP9 CBARP CBLN4 CBR1 CC2D2A CCDC13 CCDC14 CCDC154 CCDC167 CCDC191 CCDC40 CCDC66 CCDC73 CCDC77 CCDC78 CCDC80 CCDC92B CCKAR CCL21 CCND2 CCNF CCNG1 CCP110 CCSER2 CD164L2 CD180 CD2 CD200 CD320 CD34 CD38 CD40LG CD63 CD7 CD79B CD93 CDC42EP3 CDCA2 CDCA3 CDCA7 CDCP1 CDH1 CDH22 CDHR1 CDHR2 CDHR4 CDHR5 CDK12 CDK13 CDK5RAP2 CDKN1A CDKN2AIP CECR2 CENPE CENPF CENPI CEP170B CEP295 CEP350 CEP57 CEP83 CEP85L CEP95 CFAP161 CFAP251 CFAP418 CFAP44 CFAP53 CFAP57 CFAP61 CFAP70 CFAP99 CGAS CGN CHAF1A CHD6 CHGA CHRNA9 CIB1 CILK1 CILP2 CIMIP1 CIMIP2C CISD3 CIZ1 CKAP2L CLDN9 CLIP1 CLIP4 CLK1 CLN5 CLSTN3 CLTA CLUH CMTR2 CMYA5 CNN1 CNTD1 COL14A1 COL15A1 COL27A1 COL3A1 COL4A3 COL4A4 COL7A1 COMMD6 COQ6 CP CPA6 CPAP CPEB4 CPS1 CPT1B CRACDL CRB1 CREB3 CREM CRLF3 CRNN CSF2RA CSF2RB CSNK1G3 CSPG4 CSTA CSTB CTC1 CTDSPL2 CTRC CTSG CUL9 CUX2 CWF19L2 CXCR5 CYB5A CYP2C19 CYP7A1 CYP8B1 CYTIP DAO DBN1 DCHS2 DCLK3 DCST1 DCT DDIAS DDRGK1 DDX11 DDX28 DDX31 DDX3X DDX42 DECR1 DENND2D DEPDC1 DGAT2 DGKZ DHCR24 DHODH DHRS3 DHRS7C DIDO1 DIPK1B DIS3L DKC1 DLGAP2 DLGAP4 DLK1 DMAC2L DMBT1 DNAH5 DNAH8 DNAI2 DNAI3 DNAJC14 DNAJC22 DNAJC6 DNASE1L2 DNMBP DNMT3B DOCK10 DOCK3 DOK1 DOP1B DOT1L DPY19L1 DPY19L3 DRC3 DSG4 DSP DTX3L DUOX2 DUOXA1 DUSP13B DUSP8 DYNC1H1 DYRK3 DZIP1 E2F6 E2F7 EBNA1BP2 ECI1 ECI2 EEA1 EEF1D EFCC1 EFNB1 EIF2AK2 EIF3A EIF4ENIF1 EIF4G1 ELAPOR1 ELP1 EMC1 EMG1 EMID1 EMP2 ENO4 ENPP6 ENPP7 ENTPD4 ENTPD6 EPB41L1 EPB41L3 EPC1 EPC2 EPRS1 EPS8 ERCC4 ERCC5 ERCC6L ERCC6L2 ESF1 ESPN EXO1 EXOC3L1 EXOC3L4 EXOSC10 EXT2 F10 FAAH FADD FAM124B FAM135A FAM161A FAM169A FAM178B FAM20C FAM91A1 FAN1 FANCG FANCI FANCM FAR1 FASN FBF1 FBXO22 FBXO33 FBXO34 FBXO40 FBXO43 FBXO46 FEV FFAR4 FGA FGB FGF16 FHAD1 FHDC1 FIBIN FIRRM FKRP FKTN FMO4 FMOD FNDC7 FNIP2 FOCAD FOLH1 FOXM1 FOXRED1 FPGT FRMD7 FRRS1 FRS2 FRS3 FSD1L FSD2 FTCD FUT6 FUT7 FYB2 FZD2 GAA GABRA4 GAL3ST4 GALE GALNT15 GALNT5 GALR3 GAS2L2 GAS2L3 GATAD2B GATC GBA1 GCAT GCH1 GCNT2 GFM2 GFRA3 GFUS GIPC3 GJB5 GKN2 GLB1L GLDC GLDN GLE1 GLYCTK GMEB2 GMNN GNL2 GNRH1 GOLT1A GON4L GORAB GP1BA GPA33 GPC5 GPN3 GPR141 GPR148 GPR156 GPR157 GPR174 GPR25 GPR82 GPRC5A GPX7 GREB1L GRIN2C GSDMA GTF3C1 GTPBP1 HAGHL HASPIN HAUS6 HAUS8 HAVCR1 HDAC7 HDAC8 HDAC9 HEATR1 HEATR3 HELLS HELZ HEPH HERC1 HESX1 HEXB HGSNAT HHLA2 HIVEP3 HK3 HMCES HMGXB3 HMOX1 HOGA1 HPF1 HPS5 HRH1 HRH2 HRH4 HROB HSD11B1 HTATSF1 HYDIN HYI HYLS1 ICE2 IDE IDO2 IER5 IFI35 IFIT5 IFT74 IFT81 IFT88 IGF2R IGFN1 IGSF10 IGSF6 IL10 IL16 IL1R1 IL1RAP IL21 IL22RA1 IL2RA IL4R INKA2 INPP1 INSC INSYN2A INTU IP6K1 IQGAP3 IRAK1BP1 ISM2 ISY1 ITGA7 ITGB4 ITPRID2 IVD JADE1 KANSL1 KATNIP KBTBD4 KCNRG KDM5B KIAA0408 KIAA0586 KIAA1217 KIAA1328 KIAA1549 KIAA1614 KIAA1755 KIF13B KIF14 KIF18A KIF25 KIF6 KIZ KLHDC4 KLHDC7A KLHL26 KLHL4 KNOP1 KRT23 KRT80 KTN1 L3MBTL4 LACTB LACTBL1 LAMA4 LAMB3 LAMP3 LARP1B LARP6 LCOR LEO1 LHFPL5 LIG4 LIME1 LINGO3 LMTK1 LMTK2 LMX1B LORICRIN LOXL3 LPL LRIF1 LRIT3 LRP2BP LRPPRC LRRC10B LRRC14 LRRC15 LRRC25 LRRC41 LRRC7 LRRK2 LRRTM4 LRSAM1 LRWD1 LSG1 LUZP1 LYPD6B M1AP MACIR MANBA MAP10 MAP1A MAP1B MAP2K6 MAP3K15 MAP3K19 MAP4 MAP7D3 MAPT MAST2 MASTL MATK MAX MCAM MCIDAS MCM9 MCMDC2 MDGA1 MDN1 MECR MED12 MED20 MED26 MEGF6 MEGF9 MEIOB MEIOC MELK MELTF MET METTL8 MEX3D MFSD12 MGA MGAT4C MGST1 MIA3 MICALL1 MICALL2 MIEN1 MIER2 MIOX MIS18A MIS18BP1 MISP MKI67 MLH3 MMAA MMS22L MMUT MOCS1 MRNIP MRPL54 MRPL55 MRPS2 MRPS30 MRPS6 MRTFB MSGN1 MSH6 MSMB MTG2 MTMR4 MUC1 MUTYH MVD MVK MX1 MXRA7 MYBL1 MYCBPAP MYCT1 MYD88 MYH6 MYLK2 MYO15A MYO18B MYO1F MYO6 MYO9A MYOM1 MYOM3 MYPN MYRIP N4BP2 NADSYN1 NAGPA NANP NCAN NCAPD2 NCDN NCEH1 NCF4 NCKAP5L NDUFAF5 NECTIN1 NEK11 NEU4 NFASC NFKB1 NFKB2 NGEF NHSL2 NIN NNMT NOBOX NOL11 NOMO2 NOP14 NPAS4 NPAT NPHP4 NPM2 NPR1 NR1D2 NRDC NRDE2 NRSN1 NUDCD1 NUDT16L1 NUDT18 NUFIP1 NUMA1 NUP133 NUP214 NUP88 NUSAP1 NXPH4 ODR4 OGFR OIT3 OLAH OMD OR2D3 ORC4 ORC6 OSBPL11 OSBPL5 OSTM1 OTOG OTOP3 OTUD4 OTULIN OXR1 PADI2 PADI3 PALB2 PAPLN PARL PARP14 PARS2 PBXIP1 PCARE PCCB PCDH20 PCMT1 PCSK6 PDCD1 PDCD7 PDE4B PDE4DIP PDGFRB PDHX PDLIM5 PDZD2 PER3 PEX1 PEX16 PEX5 PEX7 PGGHG PGPEP1 PGS1 PHACTR4 PHF11 PHOSPHO1 PHRF1 PHYH PIBF1 PIGR PIGX PIH1D2 PIK3C2A PIK3C2B PIK3CD PINK1 PITPNA PIWIL1 PKD2 PLA1A PLA2G15 PLA2G1B PLA2G3 PLA2G4E PLAA PLAT PLCXD3 PLEKHG5 PLIN3 PLK1 PLK4 PLPP6 PLPPR1 PLTP PLXNB2 PLXNC1 PMEL PML PNLIPRP3 PNPLA2 POGLUT2 POLDIP3 POLG2 POLH POLQ POLRMT POP1 POU2AF3 POU2F3 POU6F1 PPCDC PPEF2 PPFIA1 PPFIA4 PPID PPIL4 PPIL6 PPOX PPP1R9B PPP2R2B PPRC1 PPT1 PRCP PRDM11 PRDM2 PREB PREPL PREX2 PRKDC PRMT8 PROCR PRR14L PRR33 PRRT1B PSKH1 PSMD5 PTBP3 PTCD1 PTGER2 PTP4A2 PTPN13 PTPN9 PTPRC PTPRN PTRH2 PTTG1IP PYGB QPCTL R3HCC1 R3HCC1L RABGEF1 RACGAP1 RAD21L1 RAD51AP2 RADX RALGAPA2 RAPH1 RARA RASSF10 RASSF9 RBBP6 RBFA RECQL4 RECQL5 RERE RETREG2 REXO4 RFC1 RFX5 RHBDD1 RHOD RHOF RIC1 RIF1 RIOX1 RIPOR1 RMI1 RMP64 RNASEL RNF14 RNF212 RNF216 RNF25 RP1L1 RPAP1 RPGR RPLP2 RPRML RPS6KA3 RPS6KL1 RRN3 RTEL1 RTN4 RUBCN RUFY1 RUSC1 RUSC2 RWDD2A RXFP1 S1PR2 SACK1C SAMD9L SARS1 SAXO1 SCARB1 SCARB2 SCARF1 SCNN1B SCRN2 SCUBE2 SCYL3 SDE2 SDR16C5 SEC16A SEC24A SEC24B SEC24C SEC24D SEC31A SELE SELPLG SENP7 SERINC4 SETD4 SETDB2 SETX SFI1 SFMBT1 SFT2D1 SGMS1 SH3BP1 SH3D19 SH3RF2 SH3TC1 SHISA8 SHLD2 SHOC1 SHROOM1 SHROOM2 SHROOM3 SIDT2 SIGIRR SIMC1 SKA3 SKIC3 SLA2 SLAMF7 SLC12A1 SLC15A1 SLC16A14 SLC17A8 SLC19A1 SLC1A4 SLC23A3 SLC25A24 SLC25A39 SLC26A4 SLC27A2 SLC2A10 SLC2A6 SLC2A8 SLC2A9 SLC30A8 SLC33A1 SLC34A1 SLC35B4 SLC35G2 SLC38A6 SLC39A11 SLC39A12 SLC39A13 SLC3A1 SLC46A2 SLC49A3 SLC4A1 SLC5A1 SLC66A3 SLC71A2 SLC9A4 SLF1 SLX4 SMARCAD1 SMC1B SMC4 SMIM20 SMIM24 SMPD1 SMTN SMTNL1 SMYD4 SMYD5 SNAPC4 SNCAIP SOAT1 SORL1 SOWAHB SOX13 SOX30 SP1 SP9 SPACA9 SPAG1 SPART SPATA16 SPECC1 SPG11 SPHKAP SPICE1 SPINK5 SPNS3 SPRTN SSH1 ST18 ST3GAL3 ST6GAL1 ST6GALNAC1 ST6GALNAC4 STAB1 STARD9 STAT2 STIL STK11 STON1 STRA8 STXBP4 STYXL1 STYXL2 SUN1 SWAP70 SYDE2 SYNE1 SYNJ1 SYNPO2 SYSRN SYTL2 TAF1A TAF4B TAF9 TALDO1 TANGO6 TAP2 TAS2R40 TASOR TBC1D7 TBCK TC2N TCAP TCEANC2 TCERG1L TCN2 TCOF1 TEDC2 TEKT2 TEKT5 TENM4 TERT TESPA1 TET1 TET3 TEX2 TFB2M THAP4 THAP9 THOC1 THUMPD2 TICAM1 TICRR TIMD4 TIPARP TJP2 TLR4 TLR7 TMBIM1 TMC1 TMCO4 TMCO6 TMED7 TMEM183A TMEM184A TMEM186 TMEM215 TMEM259 TMEM35B TMEM43 TMEM51 TMIGD1 TMOD4 TMTC1 TMUB2 TNC TNFRSF1B TNFRSF21 TNFRSF25 TNFRSF8 TNFRSF9 TNIP1 TNS1 TNS3 TNS4 TOMM40L TOP3A TOPBP1 TOR3A TPRN TRAF3IP3 TRAK1 TRANK1 TRAPPC8 TRB TRIM29 TRIM35 TRIP11 TRMT10B TRPM5 TRPM6 TRPM7 TSHR TSPAN1 TSPAN15 TSPAN32 TSSC4 TSTD2 TSTD3P TTC3 TTC34 TTF1 TTF2 TTI1 TTLL11 TTPA TUBA3E TUBGCP6 TXK TXNDC16 UACA UBE3B UBTF UEVLD UIMC1 UMPS UNC13C UNC93A UPK3BL1 UPP1 USP16 USP18 USP21 USP49 USP54 USP9X UTP3 UVSSA VAMP8 VASH1 VASN VPS13D VPS51 VRK2 VSIG4 VSIG8 VWF WASF2 WDCP WDFY4 WDR12 WDR45B WEE1 WNK1 WSB1 WWP2 XG XPNPEP3 YJU2 ZBTB39 ZBTB46 ZBTB48 ZC2HC1C ZC3H6 ZCCHC14 ZCCHC4 ZCCHC8 ZDHHC23 ZFYVE19 ZGRF1 ZMAT1 ZNF148 ZNF281 ZNF438 ZNF451 ZNF462 ZNF469 ZNF507 ZNF592 ZNF609 ZNF618 ZNF628 ZNF750 ZNF777 ZNF831 ZYX

Column: 42003_2023_5359_MOESM7_ESM.xlsx-Annotation-foreground
Caption: that identifies genes in pairs of species that are both convergent and under positive selection8**4**  Supplementary Data 4
Genes (471): AARS1 ABCB7 ABCB8 ACADL ACOX2 ACTL7A ADGRA2 ADGRG2 ADHFE1 ADIPOQ ADRB1 AGO3 AIPL1 ALKBH1 ALPK1 ALS2 AMD1 AMER3 AMPD2 AMPD3 ANAPC4 ANKRD12 ANTXR2 ANXA13 ANXA5 ARHGAP25 ARHGAP36 ARHGEF16 ARID4A ARL13A ARSL ASAH1 ASL ASTL ATG4A ATP10B ATPSCKMT ATXN7 AUTS2 AVPI1 AZIN1 BBS10 BCAT1 BEND4 BGLAP BLOC1S2 BRICD5 BSG BTBD19 C18orf54 C1GALT1C1 CALCRL CALHM1 CCDC12 CCDC13 CCDC69 CCDC81 CCNB2 CCNF CCNG1 CCNY CD40LG CD63 CD81 CDC42EP3 CDKN2B CEBPB CFAP300 CFAP36 CHCHD1 CHN1 CHRNA3 CHTF18 CIB2 CIPC CKS1B CLCN1 CLEC2L CLN5 CLSTN2 CLTC CLXN CNKSR2 COL14A1 COPB2 COQ10A CRB1 CRLF2 CRLS1 CSF2RA CSNK1G3 CYP3A7 CYP4B1 CYSLTR2 DAPK1 DCST1 DDOST DDX21 DDX43 DLAT DMRT1 DNAJC30 DOK3 DOP1B DTX3L EBP ECHDC1 EDEM3 EEF1D EIF5A2 ELK4 EMCN EMID1 ENDOV ENTREP2 EPRS1 ERCC6L ERI1 ESPN ESYT1 ETAA1 ETFBKMT ETV6 EXOSC4 EZH2 F10 FAAH FAM124A FAM124B FAM13A FAM178B FAM8A1 FAT2 FBXO15 FBXO21 FCER1G FDX2 FICD FJX1 FKBP11 FKRP FRMD7 FSHR G6PC1 GALE GALNT15 GATA6 GATC GCG GCM1 GCSH GDPD5 GFPT1 GFRA2 GFRA3 GGT5 GHRH GK GLB1L2 GLE1 GNB5 GNPTAB GNRH1 GPAM GPR156 GPR157 GPR160 GPR174 GPR25 GPR82 GPRIN3 GXYLT1 GYG2 HACL1 HADH HAUS1 HHIPL2 HMGA1 HNRNPD HSD17B2 HSPBAP1 HYLS1 IGFALS IL17C IL17RE IL20RB IL22RA1 IL2RB IL4 INKA2 INPPL1 INTS3 INTS4 INTS6L IQCC IRAG2 ITGB1BP1 JUND KCTD14 KCTD16 KIAA0408 KIF6 KLHDC7A KLHL24 KRT23 KTI12 LAG3 LAMP2 LAMTOR2 LARP4 LARP6 LEMD2 LHFPL5 LIMA1 LIPT2 LMX1B LOX LRIF1 LRP2BP LRSAM1 LSMEM2 LSP1 MALL MANBA MAP6 MAP7D3 MAPK1 MCAM MCU METTL25 MFSD6 MGA MIEN1 MIS18BP1 MLLT3 MMRN1 MMRN2 MMS22L MPL MRM1 MRPL10 MRPL21 MRPL3 MRPL30 MRPL39 MRPS18C MRPS31 MTRF1 MVK MX1 MYO16 MYO5A NAA50 NANOG NCF4 NCS1 NDUFA11 NEDD4 NFASC NICN1 NIN NMI NOL11 NPR2 NRDC NRSN1 NSMAF NSMCE4A NUBPL NUDT16L1 NXT2 ODR4 OGFOD3 OGFR OLAH OMD OSBPL11 OTP OTUD4 OVCH2 OXLD1 P2RX4 PAIP1 PAQR9 PARL PARS2 PCCB PCDHB4 PCMT1 PDE4D PDK3 PDLIM5 PEDS1 PER3 PEX1 PHB1 PHKA1 PHKB PHOX2A PHPT1 PI4K2B PIGX PITPNA PKP2 PLA1A PLA2R1 PLCH2 PLD3 PMPCB POLG POLI POP4 PPA2 PPIC PPIL4 PPIP5K2 PPP1R9A PPP1R9B PRAP1 PRKAG2 PRKCI PRMT7 PRMT8 PSMA6 PTAFR PUF60 PUS7L PXK QPCTL RAB15 RABIF RABL2A RAD51 RASEF RBBP8 RBFOX2 RBM8A RCOR3 RETREG1 RFC4 RFNG RHCE RIPK4 RLN3 RPAP3 RPRD2 RRM2B RTKN RWDD2A SAP30 SARM1 SCG2 SCP2 SEC24B SELPLG SEPTIN11 SERINC3 SERINC4 SETDB2 SFT2D1 SH2D5 SLA2 SLAMF1 SLAMF7 SLC16A10 SLC22A3 SLC25A17 SLC25A51 SLC29A4 SLC2A9 SLC35E4 SLC35F2 SLC38A6 SLC45A3 SLC49A3 SLC66A3 SLC6A13 SLC6A5 SLCO1B3 SMAGP SMARCAD1 SMC4 SNX7 SOAT1 SOWAHB SP5 SPATA7 SPP1 SPPL2A SRCIN1 SRD5A3 ST6GALNAC4 STBD1 STON1 STRADB STRAP SUGCT SV2A SYT14 SYT4 TACC3 TAF1A TAF7 TAL2 TARS2 TASL TEDC2 TERB2 TERT TEX36 TFB2M TIMD4 TMC6 TMCO4 TMEM135 TMEM141 TMEM150C TMEM174 TMEM213 TMEM218 TMEM220 TMEM221 TMEM62 TMEM80 TMTC1 TNFAIP2 TNFRSF25 TOR3A TP53RK TPTE2 TPX2 TRB TRIM39 TRIP4 TRPM5 TSKU TSPAN8 TSSC4 TTF1 TTYH3 TUBGCP2 TUBGCP6 TYRP1 TYW3 UBA1 UBR2 UBXN10 UBXN4 UGGT2 UQCC1 UQCRC1 USP16 USP35 USP4 WDPCP WDR12 WDR25 WDR45B YEATS2 ZBTB39 ZBTB48 ZC2HC1C ZCCHC8 ZDHHC16 ZDHHC3 ZGRF1 ZNF106 ZNF365 ZNF592 ZNF746 ZNF839
